Paper: PMC8200640
Gene lists read by software from the paper's tables and supplementary files (Rummagene). Names were converted to human gene symbols, whatever the organism studied; row order is not kept.

Column: Table_5.XLSX-Male-specific_expressed_genes-GeneSymbol
Caption: Supplementary Table 4 of the female-specific expressed genes and 29% (642 of 2210 genes, **Supplementary Table 5**)  Male-specific expressed genes. LDm, breeding singing male canaries; SDmT, non-breeding testosterone-stimulated singing male canaries  Click here for additional data file
Genes (2105): NIBAN1, STAT1, LY75, TATDN3, FANCG, ANXA6, OGT, DNER, NT5E, FIP1L1, POLR1A, IL16, CACNA2D2, TRAF2, WDR64, ADGRA2, ALG9, AASDH, KAT6A, CHD1L, RNF11, TAF5, OGN, EVC2, ANXA2, SLIT1, TECPR2, DCLRE1A, KANK1, FREM2, DNAAF11, SEL1L3, NCAPG2, CFAP99, DMD, PHTF1, CYP2R1, DHX35, DGKQ, ADCK2, LRRIQ1, URB1, CPED1, ESF1, SWT1, KATNAL2, ANKRD12, RGS22, ALKBH8, RAPGEF5, TNFAIP2, XPC, PNKD, CNDP2, SLC7A9, CACNA2D1, GOLGA4, DHX9, CYP2W1, METTL22, CSMD3, VILL, OTOG, FNBP1L, ERCC5, PRKD3, PTPN11, ANKRD55, RUFY2, RALGDS, GGT7, TNC, VPS8, TNRC6A, LMLN, MPO, TRIM29, WFDC1, SLC14A2, KIF2C, KDM2B, PRMT8, SRP72, NPL, GFPT1, IRF1, TRPA1, PCYT2, DLG5, SCLT1, SLC24A3, OSBPL5, YTHDC1, TDRD7, SEMA3F, CADPS, SYT6, ACTN2, ALPK1, TCERG1, SH3PXD2A, TRANK1, TMTC1, FLOT2, SMC1B, RAE1, CENPE, COG5, DPP8, NOAZFP, UGGT2, SLC6A4, SYT14, MST1R, ABCB4, FANCM, HPS1, SERAC1, ITSN1, AP4E1, PDE8A, TTLL4, SERPINF1, SEC23IP, TRPM5, KIF24, KATNAL1, ZMAT5, MAP4, PLA2G15, GABRA6, IRF6, LRRK1, GALNT2, FAT4, PLAA, ZC3H3, METTL24, ANKDD1A, CNOT1, TIAM2, HECTD1, ITGA2, SESN3, DDX10, L3MBTL2, NUSAP1, TGFBR3, NLN, OSBPL11, VWA8, PRELID3B, CEP78, DNAH10, ATP2B2, LRRK2, STIM1, NOL4, EFHC2, RABGAP1L, PLXND1, EPHA3, TSPOAP1, DDX21, PTPN12, KLHDC1, RAD9B, PABPC1, GAA, SPPL2B, HGSNAT, RABGGTB, KCNQ2, POU6F2, BUB1, ZMYM2, TNS3, TRMT11, CLDN12, STC2, GAD1, ZMYM4, DECR1, ATP2A3, ADGRV1, PLTP, RECQL5, WASHC4, SEZ6L, NT5C1A, CAB39, SAXO6, COMMD3, SMARCAD1, SUPT7L, LSM14A, DENND5A, RFX2, SFRP4, AKAP10, HNF1B, SCAF11, SATB2, CDC37L1, P2RX6, SUPT20H, PICK1, INPP5K, TMPRSS9, PHKB, ASPN, SLC12A1, SAFB, PARP6, SLC2A1, MPDZ, FTO, TTC39A, UNC5B, NSUN2, SLC6A18, SMOC2, KMT2C, ANTXR2, RUBCNL, CENPF, PDGFRB, RRBP1, GFPT2, CDIP1, RIMBP2, PXDN, GBA2, AK9, AK5, OC90, NUP88, MAN2A2, RIGI, GALNT15, ATP2C1, ADAMTSL3, ILDR1, RAC2, NAPG, COL19A1, NT5C1B, TELO2, MMP15, MAPK9, VPS13A, TRPM8, TIAM1, MYO5B, THBS4, SHROOM1, TSPEAR, DHX40, ARHGEF39, AFF3, GRIP1, AGGF1, UPF3A, ELAPOR2, MITD1, PLA2R1, PANX2, MASP1, WWC2, NDE1, ZBBX, CXCL14, LAS1L, TGM4, TMEM8B, SPNS3, SKAP2, CHRNG, MOSPD2, TBC1D9B, PAK1, ESS2, SMG1, RBM25, NAV3, PDLIM3, KIF23, DEPDC5, CTDP1, GRHL3, PHF20, PTPRF, SCG5, TGFBI, ANKEF1, ZCCHC4, CSF2RB, ALPI, KIF18A, USP24, RCC1, STAG1, TBC1D30, PPFIA4, ALDH1L2, CCDC39, STK32B, ZNF207, MMEL1, SMURF2, ASPM, CMTR1, GREB1L, PHLPP2, BCO2, FES, FARP1, ADAR, PSME3, TPX2, ETV5, RSPO3, ADCYAP1, SCN4B, RERGL, AGRN, DPP6, SRGAP3, BANK1, SLF2, PDE1A, NUP107, DNAJC6, DOT1L, SMPD4, MRE11, SHISA9, PCSK4, SLCO1A2, TMC7, NEFH, CTNS, AASS, CACNA1D, MLXIPL, GRHL2, NRDE2, ANO3, ASZ1, KIF20B, STK4, KIAA0319, ID2, RPS16, RB1CC1, SLC25A27, CNNM1, REPS2, PER2, EGFL6, TRMT1L, TMEM183A, DRC9, HDGFL2, TMPRSS7, SLC6A20, TCEA3, SCUBE2, ATP7A, CYTH4, ADCY1, FRY, TRAPPC8, ZZEF1, RIPPLY2, LEMD3, PARP15, PSPH, MGST1, CRB2, CYP26B1, HID1, RPTOR, CDC42BPA, EIF2B3, PPIL2, DROSHA, ZSWIM8, RABGAP1, SLC6A2, CACNA1G, PHF21A, SGK3, SERPINB1, USP13, TULP4, DPP10, PLCG2, DTL, PSMD2, TRIM24, PPP2R3C, EXOSC2, CD2, SLC7A1, TOR1B, TNNI3K, ARHGAP32, CHD6, FNBP4, MTMR4, MLYCD, PHC3, CWH43, PLAU, RNF17, ANTXRL, ARMC9, FYCO1, ETFDH, RALGAPB, CPZ, TLL1, CFAP58, RAB6B, ZXDC, DEAF1, PCK1, WNK1, NCAPD3, INTS8, RETREG1, TCERG1L, SLC9A3, GARNL3, TSPAN12, MUC2, STRIP1, NFS1, SEC24A, OSGIN2, COL20A1, NEIL1, PKHD1, TFCP2L1, SMO, DVL1, PCSK6, COL6A1, CDC42BPB, ASPH, HECTD3, PRDM15, SMC2, ALG3, NSD2, RYK, DIS3, CDK15, ATP6AP1, SLC4A4, SCRN3, MAN2A1, CTR9, VPS54, SLCO1B3, PRDM2, COX20, CCN1, ACSM4, KANSL1, MICAL1, SLC67A1, CAPN14, MIER2, DEUP1, GBF1, IFT54, VEPH1, NRXN1, SH3GLB1, DDX31, FTCD, TMEM161B, BRDT, KPNA7, IL18RAP, ADAMTSL2, ERBIN, STAG2, PIP5K1C, DIDO1, NCOR1, LDB3, ADAMTS2, FANCL, ZMIZ1, GABRA5, ALDH7A1, MYCBP2, NUP133, SPTBN5, CLIC2, GRAMD2B, EIF4G3, ZAP70, MIER3, DAB2, PLA2G4E, POLR1E, NIM1K, PHRF1, ECT2, PKP4, KLHL13, PARP1, KATNA1, ITCH, DOCK3, PTDSS2, DNAJB6, BLTP1, KIAA0586, SPPL2A, VCAM1, TRPM7, SORD, ATP1A1, FOXP4, MAPDA, AFF1, KDM3B, AUTS2, CMYA5, IARS2, TACC2, TXNRD1, SLC22A15, CEP44, MYLK, PALD1, DNAJC7, LONP1, TEX11, PARL, CTIF, UTP15, ADD3, ZWILCH, TRIM3, CD9, MYD88, PNISR, TARS3, PDIA5, DAPK1, TBXAS1, ACOX3, ENO4, TRAIP, ANO6, FGGY, DYDC1, VMP1, SAMHD1, CDH1, GART, ZBTB41, ARSK, TRAK1, TNIK, CD59, PLEC, MYLK3, CNGB3, B4GALNT3, FAM91A1, INTS6L, MRPL37, NALCN, SRRM1, COL14A1, SUCLG2, FAH, PARD3B, NFKBID, HSPA12A, NIPSNAP2, HPSE2, STXBP5L, MON2, TRIP11, CHD9, PCBP3, CTSA, COPG1, MYO1F, DNAJC8, USP28, BLNK, KCNH7, HBS1L, CAPN5, SLC11A1, PTPRO, ADAM22, ARSG, TAPT1, WDR44, PRPF3, NPR2, ADAP1, PVALB, PLK4, MACROH2A1, PPP4R4, ARHGAP20, INTS1, CDC16, DUS4L, NDUFAF5, KDM7A, DSCAML1, FSD2, NHLRC2, SPTAN1, CREB5, ZC3H14, TRIM55, SH3D19, DOCK1, PLA2G4A, NFKBIZ, ARHGAP6, MCM4, KIF13A, ANAPC7, PIK3CB, SYNJ1, PTPRC, POLD3, NACC2, DLG1, ADAP2, TTC38, ATG9A, F5, UBE4A, FRMPD4, ANO10, VPS39, CARF, RB1, WDR36, LARP1B, ATP13A4, ALK, WNK2, EYA1, SYTL3, DYNC1H1, GLI2, PIGG, SELENOO, NCOR2, ZFC3H1, FER, CPAP, CSTF3, ROS1, CUX1, SERPINE2, NUP155, THBS1, KPNA5, SLC15A2, TAF2, PKP1, RAD51, BZW2, VWA5B2, ATAD3A, TBL3, SMARCAL1, TMEM87A, RHAG, PCSK5, HEMK1, FRMD1, ARHGAP15, RNPC3, FAM234A, CAMK1D, FKBP5, CYP26C1, POLR3A, DNA2, HNF4G, GRK6, SRGAP2, PLD1, INPP4A, ZNF592, SESN2, PTGS1, XRCC4, ST8SIA5, CAT, ANXA5, HIPK2, ALOX5, RBL1, NUDT7, PI4KA, PSMD1, P3H3, ANKLE2, TP53BP2, MTHFD1L, PREPL, GRIK3, GNE, GABBR2, PNPT1, STK11IP, KLHL1, B4GALT6, JAKMIP3, CLTCL1, RTEL1, FN1, PTCD1, BLK, DNAJC1, TUBA3C, LIN9, ATP13A3, ATP6V0A2, MAD1L1, AGTPBP1, MYO1E, SCFD1, KMT2A, XIRP2, EIF2AK2, STXBP3, MAP3K4, JMJD4, CCNF, FOCAD, RHOT1, PHYKPL, MAOA, FRYL, ROCK2, STAT3, NID2, AREL1, GNL2, CHRNB4, TMEM131L, AFF2, KDM2A, ANKRD24, GABRR2, BSN, ERI1, ADCY2, ERP44, FHOD3, PLEKHH1, ST18, RNFT1, MAPK8, HEATR1, ZC3H7A, WDR33, TMEM163, OGFOD1, ZC3H6, ITIH4, TDRD9, GABRB1, ENG, ABL1, HACL1, RP1, CDC20, TMC2, MYO3B, KCNH5, SLC15A1, ZNF385B, RPS7, CEP85L, MYOCD, HARS1, ANKRD11, ANXA13, EIPR1, CCDC191, ANXA1, IGF2BP2, ITGB1, IGHMBP2, SLC9A8, GUF1, SPART, SEMA3D, GLIS1, GRIN2C, SYK, NUP98, KCNQ5, CEP89, NSF, CARS2, SRSF6, POLR1B, ADCY7, FBLN1, GSE1, ITGA9, MANBA, SPDL1, CNTRL, ARMC2, SLCO5A1, LANCL1, BCAP29, DMRT1, KDM6A, HYOU1, LAMC3, ATP10A, WNT11, MTHFR, ADAMTS17, SLC25A30, DPYS, DDX41, ITGA4, CHAF1B, UBASH3B, SCG3, HERC1, ROR2, RHBDF2, VWDE, NOX4, TGM2, XPO4, CD44, PLXNA4, KDR, HPGD, DHX58, USP18, SPATA13, LGMN, OASL, G2E3, DNMT3B, ITGB2, CAPN10, FOLH1, GRAMD1C, LTBP1, KIF9, DDHD2, GATM, AADAT, RASGRP1, PLCB1, EMILIN2, HEATR5A, DNTT, QSOX2, TNFRSF25, TMEM62, BPHL, GADL1, SLC38A4, ATP11B, CENPI, GBE1, CRELD2, NCKAP5, SRPX2, WWC1, ASAH2, SLC22A3, SEC63, RRN3, KIF15, TOP2A, SECISBP2L, SLC35H1, GUCY2C, TGM6, ADCYAP1R1, SNX3, THBS2, KIF7, MYO19, ABCA2, DNAI4, SIRT1, IFT52, ZBTB48, FGD2, PGM2, MMP2, HLCS, FILIP1, SLC22A2, CNOT8, ZMYM3, MICALL2, CCDC93, FAM161B, CFAP221, L2HGDH, PLEKHG5, DMBT1, OTOA, ACAD11, ADAM17, PLK1, SASH1, ORC3, ANAPC5, NEO1, KLHL3, WDR19, TCHH, GPR107, AP4B1, PGR, RBM12, HIP1R, MRPL3, FASTKD2, NOC4L, ABI3BP, SART3, SUZ12, PLCG1, COBL, DENND1B, ZNFX1, MMP27, CARMIL1, ADAMTS7, SLC4A1, CWC27, CLIP1, LMNB1, NEDD1, MBTPS1, IMPG2, SETD2, CYP3A7, DHX38, ULK3, ADGRD1, DSCC1, SLC6A14, DCHS2, FUBP3, NT5DC4, BCO1, ALS2, LTF, DISC1, ACE2, REXO2, NAV1, KPNA2, HIP1, MCF2, APBB1IP, DOCK7, SRSF5, IFT81, RAD54L2, EPB42, RIPOR2, GPLD1, OSBPL1A, UBE2D1, DTD1, UCHL5, CLASP2, SULF1, GRAMD4, ABCC2, TGFBR2, SEMA3A, DDX55, PKN3, KIDINS220, TRAF7, SLC9A7, CDH6, ALDOB, MYO18A, CEP43, RWDD3, CEP170, ACP2, CRTAP, KIF11, PDGFRA, NOC3L, CNTNAP2, TCEA1, UACA, RIPK2, KIFC3, SLC3A1, GFRA3, ZFYVE19, CCDC171, DAGLA, KIAA0513, PRIMPOL, JAKMIP1, TRAPPC9, CCNK, PARN, RUFY3, N4BP2, TBCE, MRPL48, RABL6, PIK3C3, IQSEC1, ZNF335, HGF, LSS, QTGAL, MAN2B2, PLXNB2, GANC, NCOA6, FANCC, GAB1, MYO1B, GTPBP8, LPO, CNTD1, PAPOLG, ADGRD2, LSG1, CCNG1, CTNNBL1, MAD2L1, DENND2B, IQGAP2, RPL24, WDR27, HDAC9, KDM5A, IREB2, MIA2, SLC46A2, ZNF326, SPPL2C, PRKD1, FNIP2, PLXNC1, UNC5C, PAX3, CELSR2, DLK2, PPIP5K2, KEL, PAXBP1, A2ML1, ABCC4, NF1, FAM114A1, MELK, ZNF385D, EPHB1, CMPK2, L3MBTL4, CAPN9, ZC3H18, KIT, MSH3, KDM5B, THOC1, WEE2, MTHFD1, STXBP4, MIDEAS, HOOK1, ITGB8, SWAP70, TUT7, PJA2, NEBL, SOS2, RFC4, COL4A3, PPP4R1, TENM4, IFT38, FASTK, MEF2D, DNAAF5, SH3TC1, NAAA, ADAMTS15, RANBP9, PINLYP, NCAM2, TECPR1, KDM4B, MAST2, LY6E, KIF14, SEL1L, ARID1A, STAM2, EYA4, MTIF2, SLC5A12, CFAP44, PRKCH, ENTPD8, FAM135B, NFXL1, MAP1LC3C, CNTN4, TMCO6, COL12A1, COL9A1, KIF12, TTN, CEP152, DIS3L, NLRC5, GYS2, C9, SLC26A3, DOCK4, CNTNAP1, IPO5, RADIL, DCK, MCCC2, SYNRG, GINS4, SLC6A13, WDR59, ARPC5, SEMA3B, AAMP, PARP14, RBM20, ADAMTS18, RAP1GAP2, ANLN, CFAP100, MIB2, ARHGEF5, SCN2A, PPP6R3, TM9SF2, HSF2, TOP1, ACSF2, DHX30, PTPN2, MAP3K2, INTU, RXYLT1, PLCD4, MORC2, EXOSC10, CEP192, KDM1B, NFATC3, XPO6, DYNC2I2, CC2D2A, PATJ, PIEZO2, SLC25A1, MED27, EXO1, HGFAC, DKC1, EBF3, AP5Z1, FBP1, PITPNM2, DNAJC11, SUPT3H, STAG3, RNF13, PPRC1, ABCC1, C7, UMODL1, PAPLN, CGNL1, CEMIP2, TSLIG3B, DCBLD2, PTPRN, ITIH2, ANKRD44, OPA1, CHUK, TSC1, GUCY2F, SCNN1B, VPS13C, GPSM1, ERMP1, ESRP1, GFM1, HPS3, PMS2, DGKH, PDZD2, SYT2, RFC1, CDH11, CDKAL1, HEPHL1, DPEP2, SLC5A9, OSBPL3, TAF7, LCP1, TDRD1, LIPG, JARID2, DUS2, ENPP1, PPP1R9B, CFH, SDCCAG8, COBLL1, TACC3, MUC5AC, EBF1, WDR82, STXBP5, UNC13C, CHRNA4, TRPV3, SUN1, SCN1A, ANK2, ACOT11, REV1, ZC3H13, LRFN2, CASR, SHC1, SANBR, PDCD11, STARD8, ALDH1A1, MT-ATP8, XYLB, METTL25, SENP7, MYOM2, MCM3, FAM120B, VCL, ALCAM, TENM1, DDX24, TJP1, PGM2L1, MCTS1, DSP, URI1, IMPACT, SLC17A8, FANCA, CUL4B, DHX33, ZMIZ2, ABCG2, HCK, PIF1, IQCB1, MYH13, NDUFA9, SLC34A2, DIAPH3, FASN, ATP6V0A4, TCTN3, IGSF9B, PM20D2, PGAP1, PYGB, MED26, HAUS8, PITRM1, PTPRS, CEMIP, SEC24B, CEP250, RHPN1, NUP85, EPB41L5, SPAG1, PLG, HSPA4L, THSD4, PUM2, EPB41L4A, PTPN6, TERF1, PTPN22, MGAT5, SCN3A, TTC12, MBTPS2, ODAD4, CIMAP1B, WDFY4, ARMC3, CEP162, NCF4, CFAP46, TRRAP, USH1C, SZT2, MAMDC4, FYB1, GUK1, POT1, CFTR, PIK3AP1, CORO1B, UBR3, GRIK1, LRRCC1, RAPGEF6, CAMK2D, KYAT3, MYOM1, EPS15, MSI2, PLCXD1, HFM1, SLC39A8, FHDC1, SLC26A5, FST, IL17RA, EPB41L3, PEX5L, SLC4A9, CFAP43, RBM26, FLT3, DAAM1, SLC16A14, EBF2, AFG3L2, BAZ1B, PIGO, COL17A1, ARHGAP21, ZC3HAV1, EFCAB7, DNAH8, CTTN, SCUBE3, ADGRB1, PACSIN3, GRTP1, LRRC43, FBXO25, COL28A1, TPCN2, HSD11B1L, TEPSIN, REV3L, CEP120, ACTR5, KIAA0825, MED24, SORCS1, EDRF1, SYNJ2, PPP1R21, SNRPA1, PLS1, MDGA1, RBM5, MYOT, AFG2A, VIPR2, GPBP1, OXR1, CDK11A, WRNIP1, TUBGCP5, CNTNAP4, PDGFC, NT5DC1, CWC22, BBS2, MX1, CEP104, NUMA1, ADAMTSL1, ADGB, ENPEP, NRF1, ROBO1, CDC14A, HEG1, ABCA1, SPICE1, CD2AP, AHI1, TPO, CAPN3, TUBGCP3, KRIT1, SLBP, POLE, KLF6, MTO1, SETX, CDK1, MYO5C, DHCR24, BDP1, MED23, SEMA3C, DHTKD1, TMEM38B, MCUB, NUCLEOLIN, NAE1, VAV2, SLC13A1, AIFM2, ERBB4, PIBF1, ITGA8, CEP97, SECISBP2, EPSTI1, NUP37, GTF2I, RHD, C2CD5, SORCS2, AP3D1, CFAP57, CYP20A1, HMGXB3, NMI, WDR81, TCTN1, APTX, MYO16, SPON1, FBLN7, ARHGEF7, THSD7A, SETD9, MORC3, RGS3, WDPCP, BUB1B, ABCC9, GALNT7, TNFRSF19, CDH2, NECTIN1, SLC4A11, RBM17, GPSM2, ADGRG6, DPY19L1, KCNH6, BCOR, RAD50, GDAP2, PHF10, PRKG2, CAPN2, PLAGL1, BTBD8, CRAMP1, SLC9D1, STRIP2, RPS6, VASH1, ANO1, NEK1, GTF3C6, NR2C1, DSC1, SKP2, UBE2W, GSDMA, CCDC88A, SLC47A1, SRPX, NOTCH1, SQOR, MMP13, ING5, CERS3, ATP11C, PPFIBP1, MTBP, TRAM2, ITGA1, IFT88, SPEG, PATL1, PIK3C2G, GCC2, PDE9A, HK1, ZNF76, KNDC1, CLSTN2, NCF1, UFL1, FIG4, HMMR, SLC71A1, CBLB, LGALS1, PTCD3, SNX14, YLPM1, ATAD5, SPINK5, LRIG3, ENTPD2, FAT3, CDH20, CACNA1C, SHC3, TRIM25, CHAT, ITPRID2, EIF3E, HAT1, ITGAV, SEC61A1, TANC1, FAM3B, MAP4K3, EHF, CYBB, IFT122, WDHD1, PLXNA2, ACSS2, SPRR1B, NFKB1, ERCC4, ABCA5, LCP2, ARHGAP45, ARHGAP26, KIF26B, JCHAIN, EGFLAM, IGDCC4, ITK, MTREX, ACSL1, PCNX2, AGL, ADHFE1, RHBDF1, APC2, NAALADL2, FKBP15, PRDM11, PEX1, TRMT2B, XPO1, XRCC5, SLC28A3, OSBPL9, SYTL2, PIGN, NCAPG, OMA1, RALGAPA1, AFDN, WDFY2, CPXM2, TNIP1, ARHGAP28, CFLAR, SLC22A4, ODF2, ACP3, PAK2, ABCD4, ASB2, IKBKE, INTS2, EXD3, SLC9A4, PWP1, UBN1, NOS1, SLC9A2, LYN, WDR11, SEPTIN3, MTFR2, SLC9A5, MOCOS, PLEKHG4, SPAG6, MIPEP, LIN54, MPHOSPH9, COLGALT2, NOC2L, STK39, ATP2B1, PPIP5K1, LARGE2, DGAT2, KIAA1217, UBA6, PRTG, RPH3A, DPP4, LRP4, TMC3, GRAMD1B, OGDH, SLC5A8, CUL4A, GCK, SPI1, TOM1L1, POLR3B, SHPRH, ADAMTS19, XPNPEP2, TIE1, FERMT1, FBXO15, XDH, VPS11, PLA2G7, FGD6, RNGTT, MAP4K4, HDAC4, MFN2, LYRM1, CIRSR, HDLBP, ACAT1, MYOM3, RINT1, IDE, MPP3, TMEM14B, ARAP2, SLC71A2, MET, TTC17, LETM1, PLCB4, CEP135, FNDC1, LRSAM1, LRRC45, KATNIP, TBC1D8, CDCA7, TOP1MT, TARS1, TRPM3, NEXN, NUP210, CETP, TBX5, PIDD1, ZFAND4, CRACDL, TTC7A, ADA2, C1S, GLB1L, COL3A1, MICU2, POP1, CA2, TSR1, ANXA11, CPO, NBR1, WDR17, RRP12, MEGF10, TREX1, CRPPA, NEK8, JAG2, CCDC146, SARDH, FAM13B, ARHGEF26, TOM1L2, DDX27, DUS1L, DISP1, RERG, IBTK, DSCAM, DDX46, DENND5B, SRBD1, CDK11B, PHLDB2, PLBD1, ILKAP, SLC12A2, NLE1, ROBO3, MUC5B, EXOC2, GALNT12, NDC80, MTTP, MAP4K5, TMOD3, TMPRSS15, SLC22A7, SHROOM2, MED8, RSAD2, GLRA3, HSDL2, FKBP9, ZNF106, APAF1, LARS2, ERCC6L2, WRN, TNRC18, XIAP, PARPBP, WBP11, SEMA4D, MBP, ALG12, MYO9B, PLEKHA5, NUP43, PKP3, PCF11, ERO1B, TAX1BP1, SCML2, ESR1, GALNT14, TBC1D2, DOCK2, ARID4A, CFAP45, BTBD7, DHX29, PPL, NIN, CNTN6, TEK, UBASH3A, IL2RG, DSG2, ARHGEF33, MTA3, AFAP1, ARHGAP18, MYO3A, FAM184B, UGGT1, PHIP, DLEC1, ABCB1, NADSYN1, ADAM12, HEATR5B, NME8, MYRF, EPHA1, RIMS2, ITGB3, SPATS2L, SLC2A11, NEK11, PAXIP1, ASMTL, CDH5, CNOT10, UPB1, RBBP8, SESTD1, NONO, SCPEP1, RAD54L, TLL2, ANKRD13B, LMO7, PASK, LPIN1, GLMN, PSEN1, HSD17B4, COQ5, EXOC3L4, ABCA3, KANSL1L, EPC1, FOXP2, DGKK, CNTN5, RPS17, RIOK3, ARHGAP42, NKTR, ICA1, SLC24A2, CHD1, GRM5, PARP12, SVOPL, PAK5, PTPN21, MAN2C1, PLCB2, UNC45A, PRLR, STAT4, RAD54B, KIAA1328, NEK3, DDX54, SAP30L, ABTB2, NRCAM, KIF25, DNAJC13, NEFM, IQCE, SCN10A, SFSWAP, EOGT, UTP18, FAM149A, OSMR, CDON, ME3, AARS2, LIMCH1, SNX13, PARVG, P3H2, LHX8, GTF3C3, CAST, RAB10, GREB1, CORO2A, SOS1, PIKFYVE, PLD4, NAT10, HERC3, DIAPH2, MKS1, BUD23, CPNE3, KIAA0753, UVSSA, VWA3A, DYNC1I1, UBA2, DRC11, IRAK4, TXNDC16, ELP2, AP3B1, OMD, PROM1, MCF2L2, CLCC1, KIF1A, EVC, MUC6, CDH13, ADGRA3, FGFR1, MAP3K14, NVL, AP2A2, SPOCK2, CLCN2, PPP1R12A, FAXC, ARFGAP3, SNX29, IQGAP1, CLSPN, EZH2, GDPD2, RPN2, ACAD10, MACF1, RCSD1, DLGAP5, AKTIP, ERN1, DHRS7, LTV1, HPSE, KDM4C, SLC4A7, HELQ, SORL1, ANKRD28, CLASP1, PHF2, ARHGEF10, SLC22A5, TUBGCP2, PAPSS1, GIPC2, ERLEC1, RBL2, SLC25A3, SREBF1, MBTD1, CP, CYP24A1, BECN1, CENPC, FRMPD1, ALPK3, MICAL3, CIITA, SSX2IP, GK, MYO1H, MTMR1, COG1, MGAT5B, GTPBP4, SLC25A24, MAT1A, ITGB1BP1, VCAN, TMEM170B, MAST3, POC5, SLC44A5, CCNA2, JMJD7, SLC23A3, PHF20L1, GHRHR, MYO5A, TRA2B, CHEK1, NCKAP1, UBR2, PTPRQ, PPFIBP2, CCAR1, RECQL, ABCC5, POLD2, CHID1, PRKCD, TRIM33, MCC, TCP11L2, PPME1, IFT74, PPP2R3A, PRG4, DEF6, ANO5, PTPRM, GK5, UTP6, XPNPEP3, LGR6, UBAP2, NELL2, FOXM1, CAPRIN2, GOLGA2, LRRC47, DRAXIN, CEP85, SRD5A2, GAPVD1, CRTAM, DNAJC10, DLG3, SPATA22, GPR83, ERO1A, KALRN, RASA3, LARP1, P4HA2, RRM1, CEP95, DENND2C, FCF1, SLC25A47, CSPG4, AKAP9, CPT1A, PTPN3, ABCC8, TARBP1, NCAM1, CFAP91, RAPGEF4, POMT1, LCMT2, COQ10B, PLEKHG1, PNPLA8, DPF3, HHAT, RECK, ANXA8, BTAF1, SCEL, MCM10, PUS7, GAS6, ATP8A2, A2M, SLC26A4, IL6ST, RYR2, SMC3, SLTM, DAB1, ITGB1BP2, HPS5, ATP9B, LOXHD1, MCCC1, LYST, CC2D1B, CASP2, TEX14, HDDC2, NEK4, AKAP13, TBC1D19, GPC3, GAS2L3, EPS15L1, ASH2L, CHD4, LPIN3, MYH9, SLC7A2, MRC1, PABPC1L, SDR42E2, ACLY, OCRL, PTPRK, RIOK1, TENT2, SLCO4C1, OBSCN, ZAN, RNF213, HECTD2, MSH4, MCM6, NUBPL

Column: Table_6.XLSX-Sex-shared_expressed_genes-GeneSymbol
Caption: 5 of the male-specific expressed genes were shared by both sexes of singing canaries (**Supplementary Table 6**)  Sex-shared expressed genes. LDm, breeding singing male canaries; SDfS, non-breeding spontaneously singing female canaries; SDmT, non-breeding testosterone-stimulated singing male canaries; SDfT, non-breeding testosterone-stimulated singing female canaries  Click here for additional data file
Genes (635): RAPGEF6, ITGB1BP2, EDRF1, FLOT2, IFT52, MCM3, SRPX2, WDR81, RANBP9, FRMPD4, GPR107, HPS1, WDHD1, XPO4, SLC7A9, TOP1MT, OTOA, TCEA1, TRIM55, NECTIN1, STAT3, ABI3BP, WDR17, RADIL, HECTD1, ALCAM, UTP6, PLA2G7, TOP2A, DVL1, PAPLN, TTN, HID1, FKBP9, STAG2, PCSK5, PPP6R3, PLEKHH1, FAT3, ADAR, POMT1, REV1, SLC25A3, RFC4, PDE1A, NFKBID, STAG3, DEUP1, SLC4A4, NCAPD3, CUL4B, TTC39A, ZMAT5, OGT, SESN2, MAPK8, FAXC, LY75, FREM2, CPO, MYRF, MRPL37, CRELD2, SYK, GPC3, RNF17, MAD1L1, GALNT14, MUC6, STXBP5, STRIP1, CLCN2, ITIH2, CENPF, NOC2L, ADAMTSL1, GTF3C3, MYO5C, ZNF385B, KDR, PHF10, NRXN1, EPB42, PROM1, CGNL1, IQCE, ZBTB48, SLC71A1, ARHGAP28, ACAT1, FAM234A, CPED1, ACSS2, HGF, ATAD5, CYP24A1, MSH3, NAPG, SLC15A1, DNAJC7, KIF23, TUBGCP3, COL12A1, DOCK1, TRIM3, CMYA5, RNPC3, SCML2, MX1, GSE1, IGDCC4, AARS2, NAT10, PGM2, CAB39, KIAA0753, AIFM2, ARPC5, PPIP5K2, DLEC1, ACAD10, SLC26A4, GLB1L, ATP2A3, THBS1, SCUBE3, SLCO1B3, GFM1, DOCK3, ANTXRL, TPX2, MICAL1, MEGF10, CUL4A, DENND5B, XIRP2, DDX55, ALPK3, SEC63, SRD5A2, ZBBX, ENPP1, ENTPD2, BZW2, DHRS7, CUX1, MYH9, CEP97, COL3A1, NOL4, TRPM8, SSX2IP, TSPAN12, TNC, DECR1, ATP2C1, LARGE2, ZNF592, NCAPG, TRPM7, TMC3, LCP2, PKP1, GABRA5, SEMA3D, MGAT5, GHRHR, CEP192, IFT88, HIP1, CC2D1B, COL9A1, EPC1, KIF11, TNIK, MFN2, DOT1L, SLC6A4, TSC1, MKS1, PARN, TRA2B, NDC80, ADCY2, MRPL3, SLC9A4, ITGA4, ANKRD24, SANBR, NEXN, CCDC39, NUSAP1, CFH, GAB1, MACF1, HERC3, MLXIPL, ARHGAP21, INTS6L, VWA5B2, MAPK9, HSPA12A, TMEM87A, PRKCD, ALOX5, PAK5, NOC3L, TRPV3, VWA3A, ME3, PRKD1, PKHD1, CFAP91, PPP4R4, ANTXR2, ACSM4, RABGAP1, XPNPEP3, CNTNAP1, LPO, METTL24, PPFIBP1, CPXM2, PDZD2, HBS1L, PATJ, ARHGAP26, OSBPL5, FTO, GINS4, MYO19, MIB2, ACSL1, TFCP2L1, OSBPL9, PIEZO2, PHRF1, BCOR, COL14A1, ENTPD8, SLTM, SPATS2L, ASPM, PHTF1, PARP14, AGTPBP1, CACNA2D2, AP4B1, CAPN5, SPEG, SFRP4, MYO3A, IFT74, DPYS, RPS16, ZNF106, PPP2R3C, TRAK1, EPB41L4A, KIF18A, CYP2W1, PLCD4, LOXHD1, MAOA, CNOT8, MOSPD2, AKAP13, DNAAF11, INTS8, PDE8A, KCNQ2, PTPN3, KDM5A, PTPN11, SEMA4D, RASA3, DRC9, SLC4A1, AGRN, PRPF3, SESTD1, FTCD, UGGT2, NRDE2, LETM1, USP24, MCF2L2, XPO6, TEX11, BLNK, SEMA3C, ATP10A, KIFC3, TECPR2, ARHGAP20, SCG3, MPHOSPH9, CADPS, LAMC3, UBA2, GREB1L, DROSHA, SMO, HAT1, MIDEAS, SNX29, MCM10, ZAN, RCC1, MMEL1, WDR59, MUC2, SESN3, C7, SLC9D1, CEP135, HFM1, STAT1, POLR1A, RNGTT, DIDO1, SLC23A3, KIT, ADAMTS7, GK5, KLF6, SPAG1, SEMA3F, OBSCN, POLE, GRAMD4, PLEKHG5, ANKRD28, AFF1, FAM149A, FES, TBXAS1, UCHL5, RALGDS, KIAA0513, PTPRF, KIF20B, PNKD, ZNF76, ZNFX1, NUCLEOLIN, DDX10, TCTN1, SEL1L, XPC, SCN4B, CHUK, DENND2C, FARP1, ADA2, ARMC3, RNF213, EIF3E, CYTH4, SEPTIN3, CCNG1, ESF1, KDM3B, UBE2D1, RTEL1, BDP1, STK11IP, CENPE, SLC9A5, NUMA1, PRDM2, SPPL2A, PITRM1, TCEA3, SLC2A1, PPIL2, FRY, ITGB3, PRKD3, GCK, CAPN14, SLC22A7, PLD1, DHX9, SUPT20H, TXNRD1, IL16, ESS2, MYO1B, VCAN, PABPC1, ADAMTS18, EBF3, SLC25A30, NFKBIZ, BPHL, POT1, PAXBP1, ADAMTS15, BCAP29, CP, PLG, ADAM12, RPL24, MAP4, RUFY2, ABCC4, PLXNC1, DPP4, TRMT2B, INPP4A, TMPRSS15, SPOCK2, NEK4, PSMD1, ARHGAP18, PLEKHG4, EBF2, ASAH2, FER, FYB1, ST18, MIPEP, DNAI4, ENG, CIITA, NPL, SHISA9, GUK1, PIK3C2G, PKN3, TRPM5, AGGF1, RPS7, TEK, UNC5B, KIF7, DSCAM, RFX2, ACOT11, PARL, MMP15, NCAM2, MTIF2, DMRT1, NEFM, PI4KA, SLC7A2, DLG1, CARF, UBASH3A, PGR, ZFYVE19, CTSA, BUB1, SYNJ2, MOCOS, CAST, ENPEP, EFCAB7, EZH2, ROS1, PLA2G4E, PPP4R1, LGR6, MCM6, UNC45A, TBC1D9B, TLL2, PATL1, RERGL, GAA, XDH, KCNH5, PLD4, CLASP1, QSOX2, TCP11L2, OTOG, GTPBP8, RPS6, TNNI3K, FSD2, TRMT11, UACA, PSMD2, RIOK3, ZC3H7A, NAV1, EPHA1, LCP1, KDM6A, TUT7, FAM91A1, STK39, CDH11, ALDH1L2, ANO10, SCG5, FHDC1, MAN2C1, LARS2, LYRM1, TBL3, KIF26B, GABRR2, PHC3, SUN1, DKC1, PLTP, RBM25, SHROOM1, ARID4A, MCCC1, KIF24, GUCY2C, YTHDC1, ACTN2, XRCC5, ANXA6, DGKH, AFF3, COQ10B, NID2, KIAA0586, LYN, KCNH6, MUC5AC, ABCC2, ADAMTSL2, RIGI, SCUBE2, ALG9, EFHC2, UVSSA, TDRD1, PICK1, TIAM2, PEX5L, ZNF385D, RGS22, ANLN, MYH13, CNDP2, TGFBI, KATNAL1, MTMR1, PTPRM, AP5Z1, SEC24B, PRG4, PNISR, KIF9, TAF2, DNAJC8, RAPGEF4, CDH5, HGSNAT, CNTN6, DAPK1, ITGA2, WDR27, RINT1, PCSK4, CARS2, ZZEF1, IKBKE, GPSM1, USH1C, NIN, KPNA5, COL20A1, CHAF1B, ANKRD12, SHC1, DNAH8, FANCG, KPNA7, SLC4A9, PSME3, ODF2, CLSPN, DPY19L1, ANKRD11, ANAPC7, AAMP, GLIS1, FAM13B, RWDD3, MRC1, WDFY4, SCN2A, SCNN1B, FBXO25, ABL1, TMEM8B, RGS3, ATP1A1, GUCY2F, ARHGEF5, PRKG2, NEBL, PTDSS2, HCK, ALG3, TJP1, BLTP1, CA2, FN1, RRM1, TIE1, PLAA, AKAP9, NOS1, OXR1, TRPA1, PHF20L1, ADGB, UMODL1, COL4A3, SH3D19, TBC1D8, EMILIN2, MT-ATP8, PIGN, PPRC1, MYO1H, UBASH3B, DHX40, TTC17, TGM4, VCL, LRRC45, DHX35, SCFD1
